Source: Rummagene, which extracts columns of genes from supplementary tables. Genes are given as human symbols even where the study used another organism, and not in the table's order.

Genes (17): SELL CD40 CD4 CD86 IL3RA CD27 CD80 CD38 CD19 CD14 SDC1 CD8A LAMP1 NCAM1 CCR7 IL2 CD40LG
Column: DataSheet_1.docx-2-Antibody_panel-1_Recall_responses_T_cells
Caption: tube and CD3, CD19, CD56, CD14, CD11C, CD1C, HLA- DR, and CD123 (please refer **Supplementary Table 1**)  Click here for additional data file

Paper: PMC8102823
